Paper: PMC10568036
Source: Rummagene, which extracts columns of genes from supplementary tables. Genes are given as human symbols even where the study used another organism, and not in the table's order.

Column: fphys-14-1254943.nxml--Unnamed_0
Caption: changes in vasoactive factors contributing to blood flow in luteal regression are summarized in **Table 1**  Summary of Vasoactive, Pro-angiogenic, and Anti-angiogenic factors that are regulated during luteal angioregressionVasoactive factorsNOSteroidogenic cells (iNOS)AT2EDN 1Pro-angiogenic factorsVEGFFGF2ANGPT1Anti-angiogenic factorsANGPT2THBS1TNFIL1BTGFB1
Genes (9): FGF2, IL1B, VEGFA, ANGPT1, AGTR2, TNF, ANGPT2, TGFB1, THBS1
